Paper: PMC11366763 (part 2 of 4)
Gene lists read by software from the paper's tables and supplementary files (Rummagene). Names were converted to human gene symbols, whatever the organism studied; row order is not kept.

Column: 41467_2024_51424_MOESM13_ESM.xlsx-rep1_S1_vs_all-geneID
Genes (701): LYN, PUDP, AKAP9, PCDH9, PRR16, MED14, RRAS2, ADGRL3, RAB13, GTF2IRD1, APOC1, FLRT2, NEDD4, SEMA3C, ABI3BP, HLA-C, BRI3, COL12A1, MYOF, GALK2, CCPG1, CMSS1, CEBPB, PPM1E, IER3, ZNF407, USP53, ADAMTS2, CLMP, ECE1, CCSER2, TFRC, AKT3, WDR43, EIF3H, REXO2, CPEB2, TPM1, FABP5, HIP1, DCLK2, STAG1, PHF14, PRIM2, STARD13, DYNC2I1, SLC9D1, RPL17, SPIDR, RHOB, COL5A3, PRKG1, SRPRA, CCN4, TPT1, MDM2, SNED1, NCOR1, ANKS1B, NNMT, PDLIM1, MYH9, ANXA5, SERPINH1, ASAP1, SLC25A37, PRKX, RPL22L1, PAGE5, NAV2, RIMS2, VAV3, NRCAM, WRN, USP34, PRKDC, CUL3, KCNQ5, SMOC1, APOE, ITGBL1, PLXNA2, PTPN12, HLA-A, RTN4, AMOTL1, MYC, PHF20, CLIP1, LMNA, SRGN, ID1, PRPF38B, RHEB, RBBP8, ACO1, ARHGAP24, JUN, DOCK9, PHACTR1, NFE2L1, HECW2, NFIC, TAF7, RPL21, SLC25A26, RAI14, GMPS, SLC39A7, MMP2, GTF2I, GNA12, ITGA2, SLCO4A1, COL6A2, DLG2, XPO6, ZNF827, RFC3, USP9X, SLC43A3, WIPI1, PRKCH, EFNA5, RGL1, EIF4A1, CHRM3, ITGA1, MALT1, MLXIPL, RPRD1A, AREG, ABCF2, ITGB4, PMP22, UBE3C, GAREM1, UBB, ANK3, GRB10, MANBA, ARHGAP21, COL17A1, MAST4, ZBTB16, ADAMTS6, MEF2A, MAP1B, SPARC, TGFBI, CELF1, USP47, UCK2, NDUFAF2, ERG, HMOX1, MAP3K4, KDM6A, SPOCK1, TTC19, GRB2, RBM33, FLII, ZFHX3, MYL6, PHLPP1, RPL8, STK17B, NCEH1, HHIP, RNF144B, HSPA5, CTSD, AOX1, PEG10, ARHGAP35, COL6A3, SLCO5A1, FER, PELI2, TLL1, TGFB2, USO1, FGFR1, RTN1, BCAR3, E2F7, PRSS3, UTRN, NLN, XPO4, TPM4, MTSS1, SDC1, ETV6, COL4A6, TFPI, SREBF1, EIF3E, VWA8, CDC42BPA, PSMA3, BNC1, EPG5, SDCCAG8, ENAH, WWP1, NRXN3, PDGFC, NCAM2, P4HB, MYDGF, MTHFD1L, DPYSL2, VAPA, ITPR2, OPHN1, RPS6KA5, RPGR, DOCK11, ADGRA3, PPP1R9A, FAT1, DDR2, ENOX1, PPP4R1, HNRNPUL2, COL4A2, KRT80, DNAJC15, CDH6, NDUFAF6, SUPT3H, MCM4, PSMC2, SNCA, PSMB6, TCF4, TMEM156, CACNB4, ACBD3, TEAD1, NUB1, SGCE, BTBD9, PPP1R15A, SEMA3E, CHD2, RIN2, KIF5B, JARID2, FOXP2, DLGAP1, FAM117B, NANS, TMPRSS15, RNASEK, DDX3X, SEC61G, FRMD4B, ANKRD12, CBX5, NETO1, LOXL2, ARFGEF1, ZFPM2, YES1, DOCK5, SDC4, VCL, PREP, CDH13, UBE2F, HIBADH, CDC42EP3, NREP, PIK3R1, ACTG1, TMEM135, NR1D2, BCAS3, UNC5B, SIPA1L1, CDYL2, UPF3B, CXCL8, HELLS, MAGI3, TNFRSF10B, RFX3, SYNJ2, ABCA1, COBLL1, EPHA3, ST6GAL1, IL1R1, BAZ1B, BMPR2, SH3KBP1, SIPA1L3, TNC, SURF4, IGFBP7, ZBTB20, CDA, MAML3, CHST11, NUCB2, MRC2, ABLIM3, CDH18, MXI1, GBE1, EBF1, SAT1, CAMK2D, COL4A5, NPTX2, NEBL, NRG1, TGFBR1, RPL7, ANKIB1, OLAH, FZD6, RCL1, NCOA7, LAMP1, LPAR1, KCNH5, TNPO1, TTC39C, TOP1, FTL, FILIP1L, SMC1A, SORBS2, EZH2, STK3, SYPL1, SMCHD1, TRIB3, IL32, ZNF804A, PPAT, CUX2, XDH, RAB27B, SLAIN2, RPL23, SYT1, MCTP1, LIMCH1, METTL16, PAM, TLN1, MOCOS, WWTR1, BPTF, UACA, DNAJC2, DOCK10, DYNC1H1, PRKN, RALGPS2, SLC7A1, RELN, EXOC6, PDCD4, RXFP1, CALD1, SLIT2, RNF180, CALU, L3MBTL4, ARHGEF28, C19orf33, RIF1, RPS25, SLC2A9, CNTNAP4, PACS1, FSCN1, NR6A1, ITGA6, COL5A1, UBASH3B, PRNP, DNAJB9, LCP1, EFNB2, YWHAE, H2AJ, CADM1, PICALM, PLOD2, SLC22A23, CLINT1, SGMS2, MLH3, PAN3, TFDP2, ABCC2, FRMD4A, CACNA1C, SEL1L3, IKZF2, MARK1, FHIP1A, TMEM131L, KYNU, SORT1, WNT5A, POLR1G, LMBR1, ANXA1, TENM1, LIMS1, SETBP1, PRKCA, RPL35A, TUSC3, OSBPL5, CWF19L2, MARCKS, TRPM3, PTPRK, RPL3, DGKH, FEZ1, PCOLCE, GDF15, ATG7, DYNC2H1, B2M, TMTC1, SYT14, AKAP13, PAPPA2, SLC3A2, PCGF5, NALCN, CRIM1, C1QBP, RUNX2, GALNT18, SLC6A15, CACNA2D3, STRBP, PRPF8, FLNA, RRBP1, NR3C1, ARL6IP5, NUP58, MME, ZNRF2, PAG1, PTPRM, ITGA3, TBL1XR1, ACSL1, CSMD1, PPARG, GFPT2, RPL24, MBNL2, MAPK8, TLE1, HSPA8, UGCG, MKLN1, UPP1, MT1X, HIF1A, NFIA, PSME1, XYLT1, PLAT, TIMP3, CCDC80, MYEOV, NCAPG2, UBA1, HDAC9, ADK, TUBB6, DOCK4, TNS3, GOPC, SMG6, APLP2, ID2, FHOD3, SLC44A1, SCAF11, COL8A1, SPATS2, KCTD16, APOL6, MTHFD2L, ADAMTS9, UFL1, VEGFA, PTK2, CBLB, PRKAG2, PCCA, RCOR3, S100A6, DLC1, SFMBT1, ANKHD1, MT2A, PALLD, BEX3, CCDC47, LACTB, SEC31A, ESYT2, KMT2C, DNAJB6, COL7A1, RASSF8, ANO5, DCBLD1, RANBP17, DNAH14, LRRC7, SEPTIN11, CD59, MAP2, AR, CPEB4, LATS2, CTIF, AFF2, FTH1, RFTN1, WDFY2, IGFBP2, TANC1, RPL30, MYO10, ACTN1, ALKBH8, KDM4C, CUL1, FGD4, ORAI2, GALNT11, MPDZ, KLF6, RPL26, BMPR1B, CBX6, SH3BGRL3, ROS1, HLA-B, EEF1A2, FBXL13, LIMA1, SUGCT, SH3RF3, KRT7, LRRC59, KITLG, EBPL, ZNF385B, PCNX1, ADAM17, MLEC, CCDC102B, GALNT14, ERC1, BLVRB, PLSCR1, GAL, COXFA4, RASA2, KCNMA1, AGO2, DDX10, BCL2, FHIT, SERPINE1, DTNA, SEL1L, PAFAH1B1, COL5A2, SBDS, TP53, CNTNAP2, GALNT1, FRMD3, MAGI1, NHSL1, KPNA3, ENKUR, RPL34, OSBPL3, TBC1D16, MKNK2, SACS, SEMA6D, RABEP1, RPL37, PDAP1, AKR1C2, PSMD12, SYNE1, TANC2, COL1A1, NOM1, HERPUD1, LRMDA, LDHB, MRPS24, TLR2, COL6A1, DPYD, RPS20, SLC7A2, ARB2A, MYO19, GGH, FBXO32, SPECC1, LGALS3, UBL3, ZEB2, CSPP1, CCN1, CPED1, TMEM154, EPS8, MAML2, BASP1, STK39, CREB5, USP31, TAF4B, THBS1, ANK2, IQGAP1, PABPC1, LINGO2, SQSTM1, RPS15A, TBX18, ID3, EIF4H, STS, ST6GALNAC3, HS6ST3, HSPB1, FMNL2, IGF2BP2, SLC16A6, ARF1, PRTG, S100A2, AHR, EBNA1BP2, ANPEP, OPTN, ADGRG2, VPS13C, LRCH1, CHD3, GOLGA4, EGFR, KLF5, SRGAP1, ENPP2, MET, PGD, H3-3B, DUSP23, PUM3, DDX5, AXL, EPB41L3, AKR1B1, ELMOD1, TSC22D1, MED13, ROR1, CADPS2, ABCA6, SLC44A5, NAMPT, EEF1D, TMEM117, PDIA4, SRP68, MYCBP2, EIF5A, RPS27L, RAP1GDS1, ASPH

Column: 41467_2024_51424_MOESM13_ESM.xlsx-rep1_S2_vs_all-geneID
Genes (184): PPP1R9A, STAG1, EREG, CREB5, AKT3, RHEB, GRB10, UBE3C, ASPM, LYRM4, NFIB, IGFBP4, FNDC3B, ZBTB38, ANK2, IRS2, U2SURP, HLTF, DLG1, TPX2, SPOCK1, TRA2B, ECT2, TFG, FRMD4B, KIAA1217, PKNOX2, NR3C1, TOP2A, CYTH1, SVIL, RNF144B, GMDS, ANKS1B, ZMYND8, SYNE2, TFPI2, EZH2, LRRC58, SLC25A36, EIF2A, CD109, GMPS, ABCA1, ROS1, PRP4K, YEATS2, ADAM12, HS6ST3, MYC, GOLGB1, MBNL1, CCND2, IGF2BP2, SMC4, ANK3, MECOM, SLC7A2, FN1, MKI67, ANTXR2, RYK, RIMS2, RBM33, FOXP2, TMEM14C, RTN1, PHACTR1, AHRR, ZNF148, ABI3BP, DIAPH3, HIF1A, SFMBT1, ZNF385D, ITGB5, FAM107B, PRKG1, KPNA4, SLIT2, TBL1XR1, NEDD4L, LMBR1, ESR2, TAPBP, FXR1, DNAJB11, ACAD11, GPCPD1, SLC2A9, FARS2, ANO5, S100A2, DNAJB6, CCDC14, ZFAND3, AKR1C2, EGFR, MAP2, MTSS1, MPDZ, PRKAG2, SGMS1, SNAPC1, UBL3, ATR, SRPK1, RASA2, PITPNC1, CENPE, ZNF385B, ARHGAP26, TFDP2, HLA-A, PUDP, JARID2, CMSS1, RAI14, TOPBP1, PPP2R3A, LGR4, NECTIN3, H1-0, MME, CEMIP2, SRGN, ATXN1, RANBP9, COL6A3, KMT2C, ESYT2, KLF6, IGFBP7, PARD3B, CYBA, COL5A1, KIF14, SMOC1, NAV3, ATP1B3, PHLDB2, CACNA2D3, NUP153, KIF20B, FBLN1, NPTX1, SSR3, RPS18, CCDC91, TMEM40, HIVEP1, POLQ, PTPRD, CDKAL1, CCNB1, COL12A1, IQCB1, LPP, RRM2, ACAP2, CUL1, CIP2A, SERPINE1, MT2A, FOXP1, XDH, GOLIM4, ANLN, RSRC1, COL17A1, ST6GALNAC3, PHC3, CENPP, PSD3, SEC62, SNX9, FHIT, IL33R, CENPF, EIF4G1, MBNL2, MAP1B, PRKN, ZBTB20

Column: 41467_2024_51424_MOESM13_ESM.xlsx-rep1_S3_vs_all-geneID
Genes (193): NEBL, SEMA3E, CEMIP2, PPARG, SYNE2, DPYD, SPON2, C1orf21, ARHGEF12, PDGFRA, DNER, TAFA2, SLC35F2, BASP1, ITGB4, GSK3B, TFPI, COL6A3, OAF, CENPE, CPED1, AREG, TOPBP1, GMPS, PRKG1, TGFBI, RAB7A, CWF19L2, AKR1B1, MAML2, PRKAG2, FOXP2, SYNE1, RPS25, GFM1, COL5A1, ABCA1, SEC24D, ATP1B3, RSRC1, TMTC1, ROR1, HMGB1, NUSAP1, LMBR1, IGFBP2, CAMK2D, ADGRF5, TRPS1, IQCB1, DNAJB6, ATR, ANLN, PDIA4, RRM2, ASPM, CBLB, FEZ1, EBF1, ROBO2, EPS8, ADGRL3, FOXP1, MAP1B, KLF6, SORBS2, ASPH, KIF14, LRRC49, EREG, MAGI1, CENPP, EXPH5, CLIP4, GFPT2, PUDP, NETO1, MTHFD2L, MKI67, TBCEL, SOD2, ITGA2, ID3, MAGED1, SLC7A2, OLAH, ATP2B1, ANKS1B, FHIT, CEP128, KMT2C, CKS1B, HYOU1, FKBP11, XAGE2, CENPF, ADAMTS12, ACAT1, TMPRSS15, HS6ST3, ALKBH8, IL33R, SH3RF3, DIAPH3, SYT1, IGF2BP2, CHST11, ELL2, ECT2, PKNOX2, SEMA3C, DLG1, ESYT2, PID1, NAMPT, RFC3, KCNMA1, UGCG, CLMP, STAG1, SFMBT1, GAL, RAB31, FXR1, SEMA5A, PRIM2, ZBTB20, ABLIM3, CCDC14, USP53, KRT75, RDX, THBS1, CDH12, PRR16, SRGN, FBXO32, TNS3, UBE3C, SNAPC1, ZBTB44, DDX10, CIP2A, EXT1, MAP2, U2SURP, CMSS1, NPTX2, ZNF385B, TRA2B, APLP2, ARCN1, KIF20B, ZEB2, CXCL8, ROBO1, COL1A1, ATM, DYNC2H1, GPCPD1, FN1, IL1R1, PHLDB2, PLAT, ZNF148, ANPEP, ELMOD1, EIF4G1, FAT1, SLIT2, CUL5, CDC42BPA, VAV3, RASA2, RBM33, ROS1, SMC4, PCNP, NAV1, TPX2, CD44, ENPP2, TOP2A, GBE1, CNTNAP2, CCNB1, RHEB, MCTP1, POLQ, RIPOR2, FHAD1, ADAM17, RELN

Column: 41467_2024_51424_MOESM13_ESM.xlsx-rep2_S1_vs_all-geneID
Genes (634): SPATA13, ANO5, DTNA, MARK1, WDFY2, SHTN1, AMOTL1, CCN1, STAG1, TTC39C, ZBTB16, H3-3B, TMEM117, LMBR1, SPATS2, TGFBI, TP53, OLAH, LINGO2, DCBLD1, FTL, COL5A3, CREB5, COL6A3, KLHL13, COL3A1, CWF19L2, PSMD12, FAT1, MLXIPL, DYNC2I1, FOXP2, PCCA, PHF14, RHEB, RCOR3, MANBA, SEL1L, CACNA1C, ID2, AKAP9, PRKAG2, RTN4, VAPA, AHR, KIF5B, RDX, L3MBTL4, TUBB6, RFC3, UBB, NOL7, BNC1, IGF2BP2, ARHGAP21, KCNQ5, ADGRL3, LGALS3, ELMOD1, ERN1, NEBL, MCM4, ROR1, SEL1L3, CDH13, SETBP1, HIBADH, NLK, KRT80, EIF2S3, AKAP13, IGFBP7, NUP153, EIF4A1, LAMP1, NSD2, SERPINE1, RXFP1, PDGFC, COL8A1, PDCD10, CNTLN, RPS20, CNTNAP4, ACTG1, IL1R1, PDS5B, KIF26B, PUM3, EPHA3, GMPS, ERG, NALCN, SLC6A15, FRMD4B, FBXL13, DNAJB6, TMPRSS15, ALKBH8, PTPRK, FMNL2, TBL1XR1, ABCF2, CHCHD10, PRKN, SYNE1, CLTCL1, ABCC2, ENPP2, NRP1, DLGAP1, UBA1, POLR1G, COL6A1, SIPA1L1, PRKCH, SNED1, IGF1R, METTL16, TMEM154, SLC3A2, UBE3C, TLR2, NUB1, CDC42BPA, CTSD, CHRM3, PAGE5, USP53, CAMK2D, PCDH9, HSPA8, MED13, MAP2, PRKCA, ITGBL1, PRTG, UBL3, NAV2, LRMDA, WASF1, NEDD4, GOLGA4, PHACTR1, ZFHX3, FSCN1, CHST11, ENOX1, ARB2A, KIAA1217, RPS27L, GRB2, SMCHD1, COL6A2, NEDD4L, JAZF1, S100A6, TGFB2, SH3RF3, TFDP2, BASP1, YWHAE, PRIM2, IKZF2, ABCA1, CDH6, TEAD1, NCAM2, RPN2, CALU, RUNX2, SLC43A3, N4BP2L2, ANKRD12, MMP16, ROS1, SYT14, EPB41L3, SLC35F2, MPDZ, SLAIN2, PRKDC, CNTNAP2, GALNT11, MAP1B, REXO2, SQSTM1, ATAD2, SORT1, TFRC, UNC5B, XPO4, CADPS2, LACTB, DPYSL2, ADAMTS2, SATB2, SGMS2, PARD3, RELN, SLCO4A1, KDM6A, NCOR1, TGFBR1, FLRT2, TNS3, SLC7A2, LGALS3BP, CSMD1, PGD, NDUFS7, RNF144B, PAPPA2, XPO6, RANBP17, MARCHF4, RPL17, STK39, MEF2A, PRSS3, STAC, XDH, VCL, AFF2, TENM1, CLMP, ZNF385B, RFX3, TAF4B, ADAMTS6, USP12, MYH9, NHSL1, MXI1, SYNE2, GTF2IRD1, PCNX1, PLSCR1, KMT2C, TBC1D8, ETV6, PPARG, E2F7, CALD1, UBE2F, CUL1, PLAT, TPM4, TMED9, AKT3, DOCK10, HSPB1, RTN1, FZD6, POLR1D, PRAG1, PPP3CA, SMC1A, OSBPL3, LCP1, MT2A, FER, KPNA3, EEF1A2, MYO10, NBAS, RALGPS2, SLC2A9, FLNA, S100A2, RNH1, PAFAH1B1, TUSC3, SLC44A5, LOXL2, TRPM3, ZNF827, APOE, HSPA5, BRCA2, SEMA6D, MYEOV, BEX3, EIF5A, ACSL1, PCOLCE, DYNC2H1, GAL, RGL1, ITGB4, ASAP1, CPED1, ARL6IP5, GADD45A, FEZ1, PLAC8, MYOF, ASPH, BCL2, THBS1, SEC61G, ITGA2, WIPI1, RIMS2, RRAS2, LMNA, NUCB2, PRELID2, LRRC7, ABI3BP, OSBPL6, PIAS2, RPL24, COL1A1, BCAR3, CACNA2D3, NAV1, FBXL7, RASA2, DDX5, ANTXR2, PRKG1, TLL1, EFNA5, ST6GAL1, CCND2, COBLL1, MDM2, HECW2, HLA-A, RBM33, SH3KBP1, RNASEK, GDF15, COL5A1, MAML3, MT-CO3, AARS1, PDAP1, MAST4, LIMCH1, CBX4, EZH2, SIPA1L3, COL4A2, PCID2, ZFPM2, GALNT14, UFL1, MRC2, RCL1, CCDC91, BMPR1B, RAB13, MLH3, SLC39A7, SACS, PDIA4, DSE, SEC61B, SLC10A7, TRIB3, TMEM131L, RAD51B, KLF6, MKNK2, PDE8A, CCDC102B, EPS8, STK3, MAGI1, NDUFAF6, COL7A1, IGSF1, NETO1, SELENOS, RIC1, ID3, FRMD4A, CDCA7, PIK3R1, TIMP3, TIGAR, CLINT1, TCF4, FHIT, PRPF8, SMOC1, HLA-C, DOCK5, ZBTB21, CCPG1, SURF4, SUPT3H, STS, NUP58, USO1, MTERF1, NPTX2, DPYD, CUX2, HERPUD1, RASSF8, PPP1R9A, GOLGA2, GRB10, C3orf52, DDX3X, DCLK2, ADGRA3, PPM1E, ENKUR, RIN2, CBLB, MKLN1, SCFD2, STARD13, RPS6KA5, MT-ATP6, PCSK6, DLG2, NNMT, FTH1, PICALM, ID1, VEGFA, SRPRA, TRIM16, LIMS1, ITPR2, PFN1, UBC, SREBF1, MAML2, PLCG2, PRR16, APOL6, PACS1, SEMA3E, FLII, BEX1, PPIB, TP63, RPL23, LATS2, COL4A1, ICE1, CPEB2, FILIP1L, CDH18, CYBA, TNC, STC2, MME, UBASH3B, DGKH, CLIP1, CMSS1, LYN, POLE, HLA-B, C1QBP, SEMA3C, JUN, F3, SLIT2, COL4A6, TFPI, DDR2, GBE1, SPOCK1, CADM1, IFITM3, ST6GALNAC3, SLC25A37, RPS19BP1, USP9X, PSMA3, ACTN1, ITGA3, FBXO32, ZRANB3, LPAR1, NFE2L1, KLF5, COL4A5, DNAAF9, PCNP, PARP1, SDCCAG8, VWA8, NOM1, GFPT2, ESYT2, CHD7, WRN, COL5A2, SPECC1, JPT1, NFIA, CCDC80, TLE1, FGD4, RRBP1, FOSL1, COL12A1, PLOD3, LIMA1, ASCC3, TTC19, DYM, VAV3, PHLPP1, CD63, RPS15A, TOP1, ANK3, PUDP, AXL, HLA-E, FRMD3, EFNB2, AKR1C2, SUGCT, RPS6KA3, PAN3, B2M, SGCE, ADAM17, EGFR, CACNB4, NCEH1, DOCK4, CEP170, CCDC47, SAR1B, FOXO1, TIMP1, GALNT18, BUD23, RBBP8, MANF, RPS25, HMOX1, PLXNA2, SLC44A1, BST2, ORAI2, ARFGEF1, TPRG1, AR, RAP1GDS1, TNFRSF10B, EBF1, MYC, PBX3, CEBPB, ANKS1B, HIPK2, CCN4, ARHGEF28, MMP2, UGCG, ARHGAP24, SPARC, LRRC59, DGKI, GALNT1, DDX10, EREG, TBC1D16, CLIP4, ADK, PTK2, DLC1, RPL21, USP31, ALPK2, MYDGF, GSK3B, MYL6, SERPINH1, CPEB4, P4HB, DOCK11, MAGI3, MOCOS, RPL22L1, PELI2, HS6ST3, ADGRG2, KDM4C, PYGB, CRIM1, RHOB, KCTD16, NRXN3, TNRC6A, FGFR1, TANC1, NREP, TSHZ2, TMTC1, SAT1, NR3C1, SRGN, ATP6V0B, PABPC1, MT1X, CKAP4, ERC1, RFTN1, CDK8, RPS6KA2, CD59, SFMBT1, KCMF1, PMP22, ZNF804A, ARL15, OPTN, ZNF638, ITGA1, ITGA6, BAZ2A, DNAH14, ANK2, XYLT1, GAREM1, JARID2, PID1, KITLG, RPL7, ANXA5

Column: 41467_2024_51424_MOESM13_ESM.xlsx-rep2_S2_vs_all-geneID
Genes (203): WDFY2, MEF2A, MME, GNB4, MECOM, FLVCR2, ACAP2, PRKN, TFDP2, RAD51B, MYC, SEC62, GALNT11, KNL1, HMGA1, VAV3, ZDHHC21, ANK2, EIF2A, TPRG1, HLTF, MAP2, SENP5, RTN1, NMD3, KLF6, TMEM40, PHLDB2, PRKG1, HIVEP1, DHX36, EDIL3, FN1, RBM33, AHRR, FXR1, HPCAL1, GRB10, SRGN, ESYT2, CCND2, EIF4A2, KLHL5, TFPI2, CENPF, PPP1R14C, COL17A1, ANK3, RNF144B, SLC25A36, RIMS2, FOXP1, SMOC1, PPP1R9A, FAM107B, DSP, ANKUB1, NFIB, SGMS1, ZNF385D, EIF4G1, EZH2, OPA1, NUP153, ATP1B3, GOLGB1, KIF14, CYTH1, CUL1, SYNE2, COL12A1, LRRC58, ANO5, PPP2R3A, IGFBP7, SRPK1, ZNF148, SLC7A2, NPTX1, LYRM4, CACNA2D3, RANBP9, MYO1E, TLE1, ZBTB38, KMT2C, H1-0, TRA2B, CEMIP2, TOPBP1, SFMBT1, ECT2, GMPS, U2SURP, LPP, DENND4C, IL33R, ROS1, E2F7, PLAT, ABCA1, PUDP, DLG2, SNX9, HMGB2, RHEB, ESR2, SLC2A9, JARID2, LRCH3, RPS6KA5, UBA5, PDGFRL, RSRC1, SMC4, LGR4, TBL1XR1, ZMYND8, CD109, PSD3, MANBA, MAGI1, SLIT2, CDKAL1, NAA50, NUSAP1, MBNL1, CREB5, ASPM, MKI67, TOP2A, ST6GALNAC3, LMBR1, CCDC14, MT-CYB, CMSS1, RYK, DNAJB6, UBE3C, SVIL, RPS18, SSR3, DIAPH3, TPX2, CENPE, ANKS1B, CERS6, NAV3, GMDS, CIP2A, COL6A3, TUBA1C, TUBA1B, NECTIN3, PARD3B, INPP4B, AKT3, PRKAG2, ADAM12, ASPH, ANLN, KIAA1217, ZFAND3, IQCB1, KPNA4, ATR, MAP1B, RASA2, ARL6IP1, SNAPC1, ELOVL7, PHC3, POLQ, MPDZ, HIF1A, SEMA5A, RPN1, AKR1C2, CCNB1, ANTXR2, FNDC3B, HS6ST3, ARHGAP26, DCBLD2, ABCF1, YEATS2, MTSS1, IGFBP4, ENKUR, FHIT, SERP1, FYTTD1, ZNF385B, COL5A1, RAI14, ABI3BP, MRPL3, CCDC91, ZBTB20, STAG1, SOD2, MBNL2, FBLN1

Column: 41467_2024_51424_MOESM13_ESM.xlsx-rep2_S3_vs_all-geneID
Genes (218): ACSL1, XAGE2, ELMOD1, EPS8, RSRC1, KIF14, SSBP2, SRGN, ZNF385B, NRP1, SMC4, CMSS1, LPP, ROBO2, TRPC4, MECOM, DPYD, DGKI, RAB31, SLIT2, KIF15, ROBO1, UBE3C, ANK3, NEBL, ABCA1, ENPP2, ATAD2, GPCPD1, TBCEL, ANPEP, ANKS1B, MAP1B, ATP2B1, SYT1, ADGRL3, FAT1, NUSAP1, IL1R1, CWF19L2, ZBTB44, COL5A1, PPP1R14C, RUNX1, NREP, CLMP, FBXO32, CRIM1, LRRC49, RTN1, SAMSN1, CBLB, COL1A1, ASPH, IGFBP7, FOXO1, ATM, RHEB, CENPE, CNTNAP2, PRKAG2, HMGB1, RBM33, ZNF804A, CENPP, AREG, TFPI, HECW2, CHST11, RXFP1, CUL1, ASPM, OAF, CENPF, VAV3, MCTP1, SORBS2, CUX2, GMPS, FOXP2, PIK3R1, TFDP2, ZBTB20, USP53, OLAH, TAFA2, ADAMTS12, UGCG, FKBP11, CAMK2D, FHAD1, KNL1, FEZ1, CIT, SEMA3C, RASA2, DNAJB6, PPARG, UNC5B, IL18R1, SNTB1, ADAMTS6, CEP128, FGFR1, ADAMTS9, AFF2, SEMA3E, NCKAP5, PUDP, APLP2, KLF6, NTN4, EXT1, IQCB1, STAG1, GCLC, SEMA5A, PRKG1, CENATAC, ATR, NAMPT, FN1, ADAM17, PRDM5, CDH12, FRMD4B, CPEB2, DNER, TNS3, RFC3, CCDC91, TRPS1, DIAPH3, TGFBI, ZEB2, FILIP1L, PID1, RELN, HS6ST3, KIF20B, NAV1, CXCL8, GBE1, MAGED1, SYNE2, NALCN, ABLIM3, MKI67, CIP2A, PUM3, LMBR1, CPED1, TOP2A, ZSWIM6, BASP1, TMTC1, EREG, RIPOR2, CD44, MYO1D, FRMD6, GDA, CUL5, TNC, ECT2, DDX10, POLQ, SFMBT1, MELK, C1orf21, ARHGAP11B, KCNMA1, EBF1, SH3RF3, PKNOX2, CCDC14, GALNT11, FANCD2, RRM2, OSBPL10, PDGFRA, ALKBH8, ROR1, PRR16, DCLK2, CCNB1, CD109, LRRC58, KCNT2, RPS25, COL6A3, CADPS2, KMT2C, ADGRF5, STXBP5, BUB1B, ROS1, ESYT2, ARHGEF12, TMPRSS15, RDX, NPTX2, H2AZ1, SLC7A2, FOXP1, ACAT1, ATAD5, TPX2, THBS1, ANLN, IL33R, GAL, PDIA4, ZRANB3, PHIP, HYOU1, MAML2, ALCAM

Column: 41467_2024_51424_MOESM13_ESM.xlsx-cluster_signatures-Unnamed_0
Genes (308): PSMA3, COL1A1, PAFAH1B1, CUL1, ITGBL1, RAB31, ADAM12, NPTX2, ADGRL3, METTL16, PDGFRA, SERPINH1, XAGE2, YWHAE, TNS3, KMT2C, ZFAND3, IGFBP4, HYOU1, DDR2, IL1R1, GDF15, FEZ1, SLC43A3, PID1, RFX3, CDKAL1, ADAM17, PDGFC, FOXP1, RNASEK, TMEM40, ESR2, ARHGEF12, ACSL1, NPTX1, CCN4, CXCL8, RPS25, DCLK2, GRB2, RBM33, USP9X, SRGN, SNED1, SEMA3C, NUB1, HS6ST3, ROS1, TMTC1, FTH1, CHST11, ACTN1, HECW2, GPCPD1, BEX3, CCDC102B, MLXIPL, TMPRSS15, HSPA5, COL5A1, NUCB2, LOXL2, TRPS1, SVIL, C1QBP, SRPK1, ADAMTS2, PELI2, COL5A3, USO1, RHEB, DPYSL2, CYTH1, PRR16, ZNF804A, TENM1, ANKS1B, CCDC47, CADM1, CCDC80, HERPUD1, OPTN, RANBP9, SQSTM1, LPAR1, KCNMA1, GTF2IRD1, AKR1C2, ARL6IP5, AR, ZBTB16, COL6A1, TFPI2, MPDZ, SURF4, ABCC2, TOP1, STS, ZEB2, EBF1, ADGRF5, ANK3, KRT80, ESYT2, TRPM3, LMBR1, KITLG, EIF4A1, ARHGAP24, CCPG1, DDX3X, NFE2L1, AHRR, SNX9, NEBL, HMOX1, FHAD1, RNF144B, DYNC2H1, JUN, MRC2, FAM107B, BASP1, VAV3, NAMPT, UBB, FKBP11, DYNC2I1, APOE, TFPI, AFF2, ZBTB44, C1orf21, DCBLD1, USP53, DPYD, MOCOS, UFL1, CNTNAP2, MTSS1, COL6A2, LACTB, H3-3B, GOLGA4, UBA1, TBC1D16, CTSD, COL6A3, CDH6, CEMIP2, MLH3, FBXO32, PRPF8, GALNT11, HLA-A, CDH12, APLP2, JARID2, NNMT, SUPT3H, LYRM4, GRB10, PRKCA, DDX5, SLC6A15, PCOLCE, MCTP1, SMOC1, RPS18, RAI14, KDM4C, CPED1, CD109, TFRC, ABCA1, WIPI1, MKLN1, SLC44A1, LRRC7, MYC, LIMS1, ABCF2, SGCE, UGCG, ORAI2, ROBO1, BCL2, RELN, HLA-C, CAMK2D, ANO5, PRKAG2, EZH2, LMNA, SLAIN2, PKNOX2, TGFBR1, MYEOV, CDH18, SLC2A9, MBNL2, SREBF1, NOM1, ANPEP, PDIA4, CADPS2, TAFA2, REXO2, HSPB1, GBE1, ACTG1, NCOR1, NRXN3, LRRC59, SMC1A, SLIT2, EFNB2, IGFBP7, ITGA1, EPS8, TBCEL, CACNA1C, MAP2, EIF5A, LAMP1, MKNK2, OAF, RAB13, TIMP3, VCL, KLF6, KIF5B, SGMS1, LGR4, PUM3, TPM4, SLC7A2, CD44, CACNA2D3, TGFBI, NREP, RPS27L, PCDH9, TGFB2, NAV3, RGL1, RUNX2, KIAA1217, COL5A2, ENPP2, UBE3C, TTC19, TP53, NUP153, SPARC, VEGFA, DNAJB6, ATP2B1, XYLT1, SH3RF3, EEF1A2, RRBP1, ROBO2, UNC5B, HLA-B, DNER, CREB5, GMDS, COL17A1, DLGAP1, APOL6, RHOB, DOCK11, ARHGAP26, ANXA5, MAP1B, GFPT2, CLIP1, PMP22, FGFR1, PPP1R9A, PRKG1, RXFP1, SORT1, SRPRA, SORBS2, CALU, PAGE5, MMP2, AXL, ZNF385B, SEC61G, PSMD12, SYNE1, P4HB, SYNE2, FLII, AHR, PPARG, CCND2, LGALS3, SEMA5A, SLC39A7, HIVEP1, CPEB2, CPEB4, CLMP
